Paper: PMC8350207
Source: Rummagene, which extracts columns of genes from supplementary tables. Genes are given as human symbols even where the study used another organism, and not in the table's order.

Column: JCSM-12-1011.nxml--Boosting_with_stability_selection
Caption: Table **1**  Association analysis — boosting with stability selection and regression analysesSelected variablesASMM (kg)IGFBP1LEPCCL28KLK6IGFBP2THBS2MBTFPINotch3DNERGDF2
Genes (10): CCL28, DNER, GDF2, IGFBP1, IGFBP2, KLK6, LEP, MB, TFPI, THBS2
